Paper: PMC4301905
Gene lists read by software from the paper's tables and supplementary files (Rummagene). Names were converted to human gene symbols, whatever the organism studied; row order is not kept.

Column: 12885_2014_Article_5142.nxml--Unnamed_0
Caption: To determine the association between expression of MICA/MICB, ULBP1, ULBP2, ULBP**3**  Spearman’s rank correlation coefficient in cervical cancer specimensSpearman’s correlationpnULBP1ULBP2ULBP3RAET1ERAET1G
Genes (5): RAET1E, ULBP2, ULBP3, ULBP1, RAET1G
